Paper: PMC11459147
Source: Rummagene, which extracts columns of genes from supplementary tables. Genes are given as human symbols even where the study used another organism, and not in the table's order.

Column: pnas.2403003121.sapp.pdf-2-Target
Genes (25): F3, TEAD4, MCAM, MKI67, PEG10, LRP2, SNAI1, ADAM12, ADGRG6, PLOD2, HPGD, CSH2, FOXO4, HLA-G, MMP2, DIO2, PDE6H, LRRC32, NOTCH2, LAMA4, FSTL3, ASCL2, NOTUM, DNMT3B, CSH1

Column: pnas.2403003121.sapp.pdf-3-YAP1
Genes (14): MMP12, FLT4, NCAM1, SERPINE1, CDH5, SERPINE2, PAPPA2, TAGLN, ISM2, PLXDC2, CALD1, TIMP3, S100A16, GAPDH

Column: pnas.2403003121.sd01.xlsx-Sheet1-CTRL_-_EVT-Chir_V2_S31_L001_R1_001_TE_-_Gene_name
Genes (1211): PRPF19, PPARG, TLE5, SSRP1, GPX3, SLC29A1, UNC13D, SET, ADAM19, FGFRL1, FMNL2, CLDN6, B2M, FAM43A, SH3PXD2B, CD55, PNPLA2, HSD17B12, RCN3, MTHFD1, BIN2, PPIB, SYDE1, ANXA1, LTBP1, GPAM, PTK2B, ATOSB, EIF3I, GABARAPL1, LDLR, TBX2, YPEL3, CKS2, ZMIZ1, HSPD1, EXTL3, PEG3, LMNB2, YIPF2, TIMM10, PFKP, SRSF7, ANGPT4, RPL36A, ENG, RAI14, ANTXR2, BIRC5, CREB3L2, NAV1, ADAR, PLAC8, ANXA8, RFC2, NUSAP1, PIM1, SAPCD2, NT5E, CCNYL1, EVI5L, RPS17, NASP, SARS1, BCL2L1, DHTKD1, SEPTIN11, MT-ND4, FURIN, CSGALNACT1, RPL18A, RPS6, DSG2, EPAS1, TMEM97, PPP1CC, GNG4, PTN, TBC1D1, KCNK5, KDELR2, HNRNPF, HOPX, IGFBP2, ERBB2, SLC2A8, SLIRP, XAF1, NOP53, EEF1B2, BUB3, SEC24D, SERPINB9, FOSL2, MICAL1, RPS20, HSP90AB1, RGS10, CSF2RB, MZT2B, COLGALT1, RPLP1, BPGM, SNRPD2, BAG1, TNFRSF8, YAP1, TACC3, RPS13, VASP, IQSEC1, EIF4B, RPL41, PA2G4, UBA1, LDHB, RPS5, H1-2, SNRPF, IWS1, AFAP1, SLC25A15, RPL23, ANKRD24, GNG12, PIPOX, COXFA4L3, SACK1G, RPL32, PBXIP1, MOB3A, RALBP1, PLXDC2, ITGB5, CGB5, ATP11A, CCT3, GPR78, JAK1, ANKRD13A, IFI6, LRP1, CS, CGB3, PSG2, NAP1L1, MICALL2, PTMA, CCDC69, MORC4, CLDN7, SMPD4, EIF1AX, RNASEH2A, WIPI1, ARID3A, EGFR, CLN6, SAT1, GAB2, NUCB2, HEXB, TFAP2A, NOTCH2, FGFR1, TMCO4, ADAMTS20, TFPI, INSR, PRSS22, TMSB10, TMED9, SRSF3, AP3S1, HSD3B1, EHBP1, LIFR, CASTOR1, CDC6, ACVRL1, NDRG1, NRIP1, MRPS34, ASAP3, SIGLEC6, GADD45G, FAM219A, H2AC18, PDIA5, AKT1S1, SERF2, COTL1, CDCA7, CCT5, TLE6, WNT7A, RPS23, NID2, KIF2C, FOS, B3GNT7, NHERF1, PLD3, PDCD1LG2, MAP1LC3B, STOML2, CYP11A1, HNRNPD, TK1, CACYBP, GATA2, CYSTM1, ATP5MJ, EFHD2, KDELR1, GNAI1, CDKN1C, SHISA5, CALHM2, PSG3, RPS3, KIFC1, HMGN1, APOC1, MRLN, RRM2, SSR2, MT1F, DNMT1, ITGB1, TMPO, SESTD1, CDH5, NCSTN, PPM1N, RPL7A, ARPC1B, SEMA4C, CLIC3, PSG4, HTRA1, LTBR, TAP2, MCAM, MRPL23, ACAN, MAGED1, HS6ST1, PRC1, PLA2G7, APLP2, SLC16A4, WBP2, MXRA7, PABPC4, FLT1, ATP5F1D, INHA, HSPA2, TPM1, ACSL4, SLC6A11, RPS7, CTSL, PDE4DIP, KRT19, NME1, RPS29, ANLN, MCM2, GJA5, LOXL1, STAT6, ATP5F1B, FBN2, SDF4, SUMO3, ELOVL2, PLOD1, FUS, RFC3, TUBB6, COL5A1, BTG1, PARP1, TOP2A, PROCR, MORF4L2, FNDC3B, TMED3, RBMX, UBASH3B, C1orf115, FDX1, BCAT2, NSF, TET3, CALR, WFS1, RPA2, PXN, PFKFB4, ANP32B, FOXM1, COX6C, MXD4, RPS16, L1TD1, ITM2B, C6orf132, SERPINB6, SH3GLB1, PRDX3, SLC6A2, TUBA1B, EIF3M, HELLS, RPL12, CAPG, PARP12, CENPX, MRPL4, SURF4, MAOA, CCNE1, HPCAL1, RRM1, DHX9, HSPA9, KCTD12, MRC2, CTSC, MGAT4A, MYO1D, NME2, LGALS1, NPLOC4, RFLNB, LEP, PPA1, TAC3, NRBP1, GNAI2, OPN3, OAS2, MAN1C1, ADM, RTN2, CRISPLD2, FANCI, GALNT2, RCN1, YPEL5, TSPAN9, PNP, CCNB2, RPS24, HMGN2, FADS1, HEXIM1, MT-ND2, F2RL1, EEF2, SNRPD1, AHCY, MAFF, MAN1A2, RPL18, RAP2B, CMAS, PSG6, CCT8, MRTO4, GADD45A, SH2D4A, CYC1, TPGS2, GLUL, ARF4, PKN1, CMKLR2, MKI67, HSPG2, MAP7D1, RPL14, ACER2, PNRC1, STAT2, BUB1B, SERPINE1, TP53I11, MSMO1, UBE2L6, RPS25, SLC25A5, LVRN, LBR, MYDGF, TYMP, ATP5F1C, CCNA2, GATA3, SERINC2, MYO7A, DYNC2I2, UBALD2, ULK1, RPL22, SLFN5, MTSS2, RPS9, RANBP1, MT-ATP6, PSG9, HNRNPM, MAPK8IP2, NDUFC2, LRP2, MYLIP, MYO1E, TOMM5, TMA7, MT-ND1, PLK1, SCUBE3, RPL6, CXCR6, ATF5, PCSK1N, MT1E, TEAD4, FKBP9, SH3PXD2A, SLCO4A1, NIBAN2, CHST7, HSPE1, BGN, MAPRE3, GTPBP2, EIF4G1, MGAT3, TOMM6, RPS11, CD276, KIF22, SPAG5, SNRPB, CCR1, IFI35, TPRG1L, ORC6, H2AC6, GSTA4, C2orf72, PLXNB2, WIPF1, RPL38, NDUFS5, CYP19A1, EIF4A1, MT-CO2, WIPI2, FABP5, FBLN1, EBI3, RNASEK, MPP7, UBB, CST1, NOP16, RAN, COPG1, GPX4, MKNK2, XCR1, SF3B5, EXOSC8, DIO2, SOD3, CEBPB, DDX39B, CSF2RA, STAT1, GNS, RPS8, GPC1, GRHL1, SNRNP70, TSPO, UQCRH, UBE2C, HSPB8, BTF3, CTSB, RPL36A-HNRNPH2, CDCA3, HMGB1, PRKCZ, CDC20, HELZ2, RPS14, AADACL3, F11R, ANXA5, MFAP2, GPX8, DAB2, SLC27A2, NUP210, HSPA5, RPS18, KLHL5, KDELR3, CA2, CALU, BZW2, MRPS15, GRN, TIMCC, DCTPP1, HNRNPA1, ATAD3B, NTN4, ARHGEF2, COL4A2, MCM5, MFAP5, WNT11, PRDX2, ECE1, ANO6, CASP4, ASCL2, GRINA, DGKZ, RPS26, NCOR2, FHOD3, HNRNPDL, NTAN1, LRRC32, IGSF8, LY6K, RPL15, NUCLEOLIN, PARP14, CDK17, RABAC1, EIF3C, CALD1, NCAPD2, EPCAM, RPL36, STC2, CPM, CITED2, NSG1, EIF5A, PCLAF, CNN3, UGP2, RHOBTB3, CSH2, DNMT3B, DLX5, TPM2, PAICS, XBP1, ITGA5, DSEL, TENT5A, SPARC, SORBS1, GCH1, TPI1, MYL4, AFF1, HLA-E, UBALD1, DOCK5, PRKAG2, HDLBP, FBLN5, PALLD, GM2A, CCT7, IPO5, JUND, PXDC1, MRPS12, GLB1, EBNA1BP2, CCNG1, SSB, TREML2, TKT, CKAP4, PARP9, PYCR1, TOM1L2, NBPF14, BCAP31, GAST, UBA52, ZFAND3, MARCKS, LMNB1, SWAP70, RPL5, PTPRF, BRI3, RRBP1, SLC6A4, DUT, MRFAP1, TIMP2, CDC25B, N4BP3, UNG, CENPV, TPT1, RACK1, RPL24, ARRB1, HDAC5, SEPTIN3, SIRPA, IFIH1, CEACAM1, CGB8, LARGE2, NOP56, HIGD2A, GGCX, CORO1B, SEMA4B, SIAH2, CDC37, ITGA1, NONO, NDUFB9, MMP2, OVOL1, DYNLL1, CRYAB, SRSF2, ENO1, ANXA6, FKBP3, MAGED4, SNRPA, CDCA5, RPL27A, NFYB, HPGD, TRAF3, RPL9, ZNF703, ITGA6, RPL28, CLDN3, C11orf98, MARVELD1, COL21A1, ITGA3, PKP2, SLBP, HLA-G, ATP5F1A, VSIR, SLC2A3, CGN, MAGEA4, RPL23A, PDIA3, RPL29, CYB5R3, COPB2, GALNT1, DAPP1, RPS10, G6PD, MYL6, SARAF, SRSF1, RPS21, RPL8, PITX1, MIDN, SLC39A7, EZR, FAT2, IFIT3, MDH2, NUDC, CBLB, ERVFRD-1, MAMDC2, CRYZ, COL27A1, ORC1, THEM5, IFI30, MT-CO3, ESAM, IL1R1, SYNE3, PHB2, MMP11, TOMM40, GAA, RPL35A, DKK3, RPL34, SERPINH1, RPL7, SSR4, TMEM59, HEG1, FABP7, BNIP3L, ADA, CTSZ, SLC7A7, APOE, FIS1, HMGCS1, HLA-C, VDAC3, CCT4, NOTUM, DDX60, TIMP1, EIF3L, FN1, FBLIM1, RCC2, CBS, MRPS27, LHFPL6, SLC44A2, FUCA2, USF2, RPS15, ADAM9, TTLL12, LAMA1, RPL4, HSD17B10, TCEAL4, RPL27, AURKB, RPL35, H2BC4, NDUFB1, H2AX, APMAP, RPN1, DNM2, AHSA1, XAGE3, ARHGAP31, PARVA, SLC16A3, ISG15, KRTCAP2, NDUFS6, FAM107B, ARL6IP5, YIPF3, PPME1, NAXE, RPL10A, BASP1, TGFB1, MZT2A, MT-CYB, POLR2E, RPL13A, MRPL37, LGMN, CYCS, HNRNPA3, MCM7, NENF, S100A10, CALM2, MBNL2, REEP6, EEF1D, SCARB2, HES2, ALDH3B2, ELMO1, AFAP1L1, MMP15, LIG1, RPS27, CCKBR, COA4, YPEL2, PCNA, SNRPE, SH3BP4, MAGED2, CHPF, EIF2S3, OAF, PRSS8, MSN, RPS19, PCSK5, FYB1, DYSF, ERVV-1, FEN1, SLC7A6, KIF20A, PLSCR1, CEP131, PLK2, ADAMTS1, OLA1, XAGE2, HMOX1, PLS3, XRCC4, GDF15, CHMP1B, SLC39A8, DACT2, ALDH4A1, PSAP, COX8A, MRPL11, TLE3, XRCC5, RPL10, TNS3, ERGIC1, ACTN4, TUBB, SCAMP2, INPP5B, C1QBP, PSG1, FBXO32, RPS12, HUNK, ABCD1, IL1RAP, SLC49A4, PAPPA, TLN1, LY6E, HSD17B1, LAPTM4A, MOGS, DUSP1, PLA2G10, GCM1, COL1A2, HPDL, RPSA, ASS1, MAP4, RCC1, COBLL1, RPL19, ACAT2, SNAP23, RPL11, TMEM214, HAPLN3, SMC1A, IGSF3, HSD11B2, PRDX4, HSPB1, B4GALT7, COL4A1, CHRM5, JUP, PLCD4, SDC1, MUCL1, DHFR, HMGA1, PTTG1, CDK1, MT-ND3, MT1X, MGAT5, TECR, FBN1, LAMA4, PSG5, DUSP5, LDHA, TMEM134, TIAM1, GGCT, MYCN, EEF1A1, RPL13, ERVV-2, EPSTI1, SERPINE2, ARHGDIB, TRIM14, PDIA4, MCM3, H2AZ1, LRRC15, TFDP1, ARPC5, PSCA, RPS27A, CTSD, SEC31A, ARPC2, RPS2, NCAPG, YIF1A, LRP10, FERMT2, UBC, ATP5PB, TUFM, FSTL3, B4GALT4, TBC1D10A, EPOR, PHLDA2, PTGES, SSBP1, CLDN4, MGLL, TCF7L1, IL10RB, GMPS, MRPL3, CHPT1, HMGB2, DEPDC7, LGALS13, GPI, SNRPC, RPL26, BMP7, TRMT112, HERPUD1, QSOX1, RPL37A, TEAD3, SNRPG, IMPDH2, AP5B1, EDEM2, PEG10, PNKD, SDC3, FAM114A1, NCKAP5L, SASH1, DDX60L, CCT6A, RPL37, MFSD2A, MT-ATP8, ST3GAL1, NCOA4, CD151, NACA, CYP2S1, ATP5MC3, TBL1X, RPL31, CD59, SERPING1, GPR146, C11orf24, GALNT7, TMEM184B, IDH1, ERH, ZNRF3, SDK2, CSH1, KHSRP, INPPL1, IFIT1, IFI27, FSTL1, SELENOM, MXRA8, PTMS, HIP1, PDLIM1, TSC22D1, HSP90B1, TNFAIP2, ERVH48-1, ITM2C, TAP1, APP, SERBP1, PTGES3, UBE2H, M6PR, UBE2D3, HTATSF1, ADGRG6, CDT1, TTR, TOMM7, ACTN1, IRF9, RUVBL2, PLTP, GPR32, RPL30, POLR2L, IFITM1, CD63, RPLP0, LIPA, CMTM3, PGF, RPS28, AIF1L, TRAP1, ATP5PO, SERINC3, VGLL3, EFNA1, SRP9, EEF1G, LSM2, PRCP, SOWAHD, ALYREF, TUBB4B, NDUFV1, RAB11FIP4, TTYH3, TPX2, ATP13A2, GSR, LDB1, VDAC1, LGALS3, LRPPRC, COLEC12, ADAMTSL4, MORF4L1, SIDT2, YWHAH, DSP, MYO1C, ABCG2, NRP1, MMP14, ENSA, PXDN, CHSY1, FBL, COX7C, SERPINF1, GCN1, NES, COL17A1, RTN4R, MYCL, DDX21, DENND1A, RPL21, INF2, GPC4, LGALS3BP, PLOD3, ZWINT, S100P, RPL17, PLIN2, ARL6IP1, USP32, SFRP1, PDLIM5, XRCC6, TFPI2, GINS1, HDGF, FAU, TAX1BP1, CDA, FLNB, DBI, NUP62, TUSC3, SNAI1, DAPK1, OAS3, SLC39A6, CIRBP, APLP1, KISS1, DBNL, CHPF2, C1QTNF6, PKMYT1, SERINC1, MYBL2, CD46, DSC2, AK5, GLUD1, MYO1B, AURKA, ATP1A1, P4HB, SPSB3, BAD, RPL39, HNRNPA2B1, UXS1, RPS4X, SUPT16H, RAP1B, ATP6AP1, TMEM50A, TRAK1, ARHGEF16, SEC23A, FHDC1, PIGS, IFITM3, ATP5MG, SLC25A6, MBOAT7, PINK1, ANXA4, CYTH3, PLEKHO2, FLT4, CSE1L, RPLP2, ADAM12, BCAT1, SRM, GRB2, MT-CO1, CHCHD2, HSP90AA1, SLC18A3, ELOVL4, FAM234A, CCT2, FOXO4, EVA1B, CGB7, IL2RB, NOS2, PHYH, ERBB3, SLC25A3, RNPS1, PDCD4, PPFIBP2, HTRA4, FADS3, NECTIN1, SMAD3, ACBD3, SLC23A2, TIMP3, CYFIP2, PLOD2, ISM2, GAPDH, MCM4, ADAM8, HNRNPC, MX1, ATP5MC1, SEPTIN9, PAM, TYMS, APEX1, LAMC1, ATP5MF, NPM1, EIF3E, RPS15A, RPL3, ILF3, MGAT1, MCM10, PGAP6, CLSTN3, CGA, CERCAM, PIM3, MARCKSL1, H2BC12, ECM1, YBX1, RPS3A, KPNA2, PDE6H

Column: pnas.2403003121.sd02.xlsx-Sheet1-Control_shRNA_-_Scr1_S24_L001_R1_001_TE_-_Gene_name
Genes (433): S100A16, TUBB2B, IL1RAP, ELOVL5, GDF15, RRBP1, TFPI2, DUSP14, MYO1E, ELMO1, FDPS, CD24, TMSB10, NID2, GJA5, SLC44A2, GCM1, HSPA2, FLNC, FABP7, S100A13, TRIM29, CNN3, MGAT5, BGN, CDKN1C, ANXA1, COX6C, GM2A, CRIM1, PKM, ADGRG6, ITGB4, ASAP3, FADS2, EIF4G2, BIN2, FTL, CGB3, DLX5, CAVIN1, SCD, GAS6, MMP2, GPRC5A, OLR1, MMP19, SMPDL3A, HSD17B1, HSP90AB1, PLTP, BCAT1, SMS, TSPO, TFRC, S100A6, HEG1, SLC25A23, PTPRF, MYO1D, KRT17, PLK2, THBS1, UBALD2, RCN1, TM7SF3, MMP14, TSPAN15, B3GNT7, TLN1, SPARC, LVRN, TIMP3, SDC1, SPINT1, TNFRSF12A, TIMP1, HTRA4, CALD1, RPN1, S100A10, PTMS, ERGIC3, PRSS12, EPAS1, FYB1, FN1, ARHGDIB, ADAM19, DDR1, TTYH3, TPGS2, ITM2B, FOLR1, GSTO1, PIPOX, CSH2, NECTIN2, MT-CO2, HTRA1, MMP15, AFAP1, HUNK, ITGA5, APOC1, ACSL3, IGFBP2, CYSTM1, TFPI, TAP1, CTSL, TMED3, LHFPL6, CDKN1A, SLC1A3, PTK2B, PAGE4, ITGA3, THEM5, TNIP1, CCNE1, LRRC32, MT-CO3, CPM, CLDN6, ACTA1, CLDN3, CCR1, WNT6, COXFA4L3, CD99, TCEAL4, VAMP8, PRKAG2, SFN, CSF2RB, PALM2AKAP2, DEPDC7, SERPINE2, DDAH1, CYP11A1, ITGA1, EDEM2, RTN4R, ARPC1B, HDLBP, SERPINH1, FBN2, COLGALT1, BCL2L1, NOTUM, ZFP36L1, STT3B, PRCP, GNAS, FSTL3, PLOD1, PROCR, EPCAM, EPHA2, CAST, KCTD12, SEPTIN9, DIO2, CNPY2, CXCL16, KRT8, CROT, SLC2A3, COTL1, SLC7A7, CALR, TIMP2, HMOX1, COL21A1, MT-ND4, CLDN4, TLE5, C19orf33, HSPA8, IDH1, CCKBR, HMGA1, TUBA1A, OST4, P4HB, HEXB, COL1A2, TRIM16, LAMA4, LAMC2, CEBPB, CD81, SMAD3, WFDC2, ZNG1F, MYL9, PPIB, C1QTNF6, CST3, CBR1, HSP90B1, HLA-E, GPR32, ADAM8, MBNL3, CGB8, CD276, MCAM, FGFR1, QSOX1, PGF, DNM2, GNG4, CGA, ANKRD13A, CDA, CD63, ASCL2, TPM1, EIF4A1, EIF1, LIFR, ACTG2, VGLL3, ANKRD24, FAT2, S100A4, RAI14, HSPB8, GATA2, ENPEP, CDK7, MAGED1, MYH14, WIPI1, PYCR1, FBLN1, COL5A2, CGB5, MAMDC2, NPPB, GRB2, TNS3, TUBB2A, ANXA5, SLC17A5, PRR5, MT1X, ADAM12, SLC6A11, MXRA8, TLR7, CLIC1, AIF1L, IGSF8, IFITM3, GLUD1, KRT18, PDIA5, CLU, MYCN, SDF4, MT-ND1, ANXA3, SEPTIN3, PPARG, HPGD, RPS6, CRIP1, PFKP, C3, LAMB3, LAMA1, PLXDC2, MYCL, HLA-B, HSPA5, SDCBP, SERPINB6, PXDC1, COL4A2, PDIA3, MFAP5, SSR4, HOPX, NOTCH2, CGN, FADS3, EHD2, SULF2, CSH1, IGF2, PPME1, ARID3A, TUBA1B, SLC7A8, ISM2, IL32, TMED9, NDUFS6, SPINT2, B2M, GCN1, PXDN, SLC7A4, COL4A1, HSPG2, SEMA6A, SLC18A3, TP53I11, SH3PXD2B, HINT1, NAV1, TMSB4X, C12orf75, PLOD3, UXS1, SPTAN1, ITGB1, SLCO4A1, PAPPA, NLRP2, PRKCZ, IFI27, FZD5, PSG9, ARHGAP31, ARL6IP5, SNAI1, APLP2, PDLIM1, LGMN, VASP, IFI30, EEF2, LGALS3, RAB25, TPP2, FTH1, COL27A1, NES, HLA-G, EGLN3, SCCPDH, FLNA, PLA2G7, LAMA5, GPR78, MT-ATP6, CBLB, MORF4L2, ZYX, RPS24, GALNT11, GPX1, APOE, F3, MYL6, EFNA1, DYNLL1, ISG15, SEMA4B, ACSL4, IFI6, PHLDA2, CMTM3, BZW2, F2RL1, GAA, IL1R1, ADAMTS20, ARPC2, GSTA4, IFITM1, SLC25A15, LRP2, ST14, CYB5A, GJA1, PLOD2, ERBB2, YWHAH, SPTBN1, MFAP2, SEC31A, MYO7A, LYPD3, IGSF3, LY6E, DYSF, COL6A1, GALNT1, SSR2, CCN1, GAB2, C1orf115, CKAP4, SAT1, KDELR1, IMPA2, CMKLR2, LGALS1, TACSTD2, EEF1A1, ISYNA1, LASP1, SH3GL3, PSG3, HAPLN3, EMILIN2, LIPA, DDB1, RPLP0, ERVV-1, DSEL, LAMC1, TJP2, STS, TAGLN, PDE6H, NRBP1, CALU, C2orf72, AGRN, WIPF1, S100P, ANTXR2, RPL27A, RTN4, FERMT2, TAC3, UBC
